Gene lists read by software from the paper's tables and supplementary files (Rummagene). Names were converted to human gene symbols, whatever the organism studied; row order is not kept.

Genes (770): WNT7A, MAPK12, RUNX1, MYB, SF3B1, SHC2, IL3, B2M, ZBTB32, FGF4, PLCG2, KMT2C, E2F1, EGF, CSF3, AXIN2, RAD52, BIRC3, CCND2, RAC2, CHEK2, CHEK1, LEPR, CACNA1H, CACNG1, MTOR, IL15, PIK3R5, PLA2G4E, NR4A1, LAMA5, CC2D1B, FST, KMT2D, H3-3A, HOXA10, TMPRSS2, ATRX, BAD, RASAL1, LRP2, RPS27A, CXCL8, PLA2G4C, CREB3L4, COL5A1, H3C2, CACNA1G, MPL, SFRP1, CACNA1C, ITGB4, GLI1, NRAS, NUBP1, CDC6, ITGA6, DUSP6, LIFR, NOL7, FGF5, SMO, CDK2, GSK3B, SPP1, PPARGC1A, GNAQ, CREB5, DUSP5, PTPN5, CALML3, CHUK, GRIN2B, DNMT1, NSD2, LAT, IL1R2, FLT1, FGFR3, CASP9, DDX50, RASA4, SIX1, GATA2, JAK2, IL13, LEFTY2, MMP7, CDC7, VEGFC, HHIP, CBL, IL6, TNF, CDC25B, IL7, MYD88, NPM1, HDAC2, H3-5, PPP2R2B, PRPF38A, MAPK8, EIF2B4, IFNG, DHX16, RBX1, KAT2B, CASP10, LEF1, JAG2, TLX1, ITGB3, COL27A1, STAG2, FAS, FAAP24, TGFB2, DUSP8, PPARG, PAX3, CLCF1, STK11, SHC1, PIK3R2, GRIN2A, HMGA1, TRIM39, FGF17, KLF4, TLR4, DLL1, SUV39H2, RAD50, FGF19, FGF14, ZIC2, IL24, PBX3, CD19, EP300, IRS1, BMP6, PLA2G4A, ZC3H14, GPC4, HGF, CACNA2D3, GNG12, PIM1, AKT2, PDGFRB, IRAK2, PLCB1, PRKAR1B, PRKACA, IL20RB, BMP2, CASP3, SAP130, DLL4, PIAS1, LAMC3, CDC14B, HSPB1, DUSP4, BAIAP3, POLD4, USP39, HSPA2, IL10, MYC, POLR2H, ENDOG, ALK, PRKAR2B, FZD7, FGF2, VEGFD, CDK6, FGF9, FGF3, SP1, LAMA3, CACNA2D1, CCNB3, MAPT, MAPK1, GADD45G, MAP2K4, HHEX, ITGA9, FZD2, CREB3L1, BCL2L1, GRIN1, NFKBIA, MYCN, NOTCH2, FANCA, CALML6, SMAD4, RNF43, IL11RA, CEBPE, E2F5, PPP3CB, CACNG6, FGF6, NOTCH3, PRKACB, MAPK3, TFDP1, PIK3CA, CCNA2, CDKN2A, BRIP1, THEM4, JAK3, CARD11, IL1RAP, SOS2, RET, CACNA1D, POLR2J, NFATC1, MAP3K5, GRB2, CACNB3, SPOP, PAK3, EGFR, ANGPT1, IL20RA, WNT2B, WIF1, TNFSF10, NCOR1, FANCG, NTRK1, PIK3CD, SYK, AR, SFRP2, GPATCH3, PLD1, GNG7, TSLP, LAMA1, PITX2, DDB2, TRAF7, IGF1R, ERCC6, COL24A1, TSC1, HSP90B1, JAG1, ERCC2, DNAJC14, WNT5B, IL13RA2, WNT10B, CREB3L3, MED12, BRAF, HNF1A, VHL, FZD8, RAD51, NUMBL, NBN, TGFB1, MGMT, CASP12, EFNA1, MUTYH, MDC1, BCOR, CSF1R, COL11A2, PRKCA, KDM5C, LTBP1, HRAS, IL19, PLA2G3, CDKN1A, DDIT3, RUNX1T1, KDM6A, DKK4, GRIA3, DKK1, BCL2A1, PDGFA, FOS, ID1, BNIP3, SKP1, ITGA2, ACVR1B, ITGB6, FEN1, GZMB, RIN1, SPRY2, IL1A, HMGA2, SIRT4, FGF16, CCR7, PLCE1, CASP7, MAPK10, TTK, SOCS1, NODAL, NSD3, RB1, FGF20, BIRC7, MMP3, TTC31, NKD1, HES1, IFNA2, RPS6KA5, TP53, FGF23, TPO, NFKB1, RAD21, COL4A5, FGF18, IL22RA2, SRSF2, HDAC5, HDAC11, STMN1, TSHR, FZD3, BCL2, CUL1, CEBPA, PHF6, ETV4, BMP7, ABL1, PDGFC, ARID2, IL11, DTX1, TCF3, COG7, THBS4, PTCRA, ARID1A, MAP3K12, SOCS3, SOX9, POLE2, IRAK3, FZD10, MAPK9, BDNF, CACNA1E, VPS33B, CBLC, FGF11, SMARCB1, DLL3, MLLT3, MPO, PTPRR, IL2RB, ZNF384, PLAU, ATM, CIC, WNT3, MAP3K13, MAP3K14, COL4A6, TNFRSF10D, PRKX, PRKDC, RELN, ETV1, WNT2, CDKN2C, PIK3CG, FUBP1, HDAC6, HPGD, PAX5, ARNT2, ZNF143, PIK3R3, NOTCH1, COL6A6, FANCB, RAC1, MNAT1, AGK, IL22RA1, PPP2R2C, PROM1, AMER1, BRCA2, EPO, IDH1, FGF7, TNFRSF10C, IL23R, HELLS, PPP3R1, SHC4, MECOM, SFRP4, CXXC4, ATR, SGK2, OSM, DUSP10, IDH2, DTX4, SETBP1, GDF6, GADD45A, COL1A2, WNT6, SMAD2, THBS1, CDC14A, RASGRP2, MAPK8IP2, CDKN1B, ZBTB16, AFDN, ALKBH2, ACVR2A, NTRK2, FGF22, HDAC4, IGFBP3, CDC25C, ITGA8, ITGB8, PRL, CD14, ASXL1, GAS1, RHOA, MLH1, EPHA2, DTX3, AKT1, FUT8, TNFRSF10B, RXRG, ALKBH3, MFNG, PLA2G5, FLT3, MCM4, IKBKB, CREBBP, SMARCA4, PIK3CB, FBXW7, IL7R, JAK1, PGF, ETV7, PCK1, HOXA9, INHBA, XPA, IL1R1, HSPA1A, APC, FGF13, CNTFR, WNT11, PTCH1, PLAT, PLCB4, PBX1, FGF1, LEFTY1, PDGFB, FANCC, EFNA2, CDKN2D, COL11A1, NFKBIZ, BRCA1, COMP, POLB, TMUB2, LAMC2, PBRM1, NR4A3, ITGB7, PDGFRA, RPS6KA6, SPRY4, NPM2, CDC25A, PLA1A, NFE2L2, NGF, FLNC, ETS2, PRKAA2, WNT7B, RBM45, PPP2CB, FGFR1, FOXO4, H3C10, ACVR1C, NTHL1, WEE1, DAXX, POLD1, FGFR2, SOST, EDC3, NUPR1, CSF3R, MSH2, CNOT10, IL2RA, GLI3, PRKCB, NOG, SMC1B, CACNB4, CHAD, CDK4, PCNA, TET2, INHBB, FLNA, COL5A2, TBL1XR1, RAF1, SSX1, CCNB1, RFC3, NSD1, HES5, IL3RA, AXIN1, TCF7L1, TGFB3, EFNA3, CALML5, SKP2, JUN, MLF1, STAT4, LIF, LEP, WT1, MAPK8IP1, CAMK2B, FOSL1, STAT1, BMP8A, BMPR1B, BAP1, BID, MDM2, PDGFD, HDAC3, IL1B, MSH6, GADD45B, COL2A1, MET, ARID1B, CDKN1C, UTY, FZD9, SETD2, LAMB4, PIK3R1, UBB, PML, FCF1, WNT4, IBSP, CTNNB1, MMP9, IKBKG, TNR, DUSP2, HDAC1, RASGRF1, PRDM1, HDAC10, CCNE1, TIAM1, BMP5, VEGFA, MRM2, MEN1, CDKN2B, CSF2, HSPA6, PPP3CA, PLA2G4F, CYLD, MAP2K6, FANCL, RFC4, SPRY1, ID2, KITLG, IL23A, SOCS2, MAP3K1, ERBB2, UBE2T, GNGT1, APH1B, COL1A1, NTF3, PAX8, LAMB3, MAP2K1, MAD2L2, CAPN2, GATA1, NF2, MCM5, AKT3, SMAD3, RELA, EFNA5, H2AX, EZH2, DNMT3A, IL12A, COL4A4, GATA3, EPOR, CCNO, MAP3K20, SMC1A, CDH1, POLR2D, MAP3K8, ACAD9, PRKCG, KIT, IFNA7, FGF12, CD40, WNT10A, U2AF1, BMP4, KRAS, ITGA3, FOXL2, RPA3, MCM2, PPP2R1A, NASP, PLA2G2A, PKMYT1, FN1, IL12RB2, CCND3, CCND1, GHR, IL12B, RASGRP1, NGFR, STAT3, EIF4EBP1, ERCC3, LFNG, PTEN, TNC, BAMBI, ITGA7, FANCE, PRLR, PTTG2, IL5RA, PRMT8, TCL1B, MCM7, CRLF2, TNFRSF10A, IL6R, GNAS, PRKAR2A, CACNA2D2, NF1, RASGRF2, FASLG, RAC3, MAML2, SOX17, CNOT4, CACNG4, IGF1, DDIT4, PRKACG, SOS1, COL4A3, GTF2H3, H3C8, GNG4, FGF21, SLC4A1AP, XRCC4, SFN, PPP3CC, CACNB2, TLR2, IFNA17, DKK2, FGFR4, AMMECR1L, SIN3A, SMAD9, CCNE2, EYA1, TSPAN7, TNFAIP3, SHC3, CACNA2D4, HOXA11, PAK5, MRPS5, LIG4, PPP3R2, COL3A1, GNA11, CCNA1, CASP8, MAP2K2, FGF10, BAX, WNT5A, PIK3R4, AMH, SMC3, ID4, WNT16, ARMH3, FGF8, PLA2G10, ZNF346, ZKSCAN5, SF3A3, MTMR14, NOS3, TLK2, FANCF, TNN, TGFBR2, PTPN11, RRAS2
Column: oncotarget-08-66305-s002.xls-6502-Supplementary_Table_1_NanoString_nCounter_PanCancer_pathways
Caption: Digital Analyzer station with high resolution selected. Data were processed using nCounter PanCancer pathways (**Supplementary Table 1**)

Paper: PMC5630413
